Paper: PMC12375896
Gene lists read by software from the paper's tables and supplementary files (Rummagene). Names were converted to human gene symbols, whatever the organism studied; row order is not kept.

Column: pbaf019.nxml-Table_1-Genea; pbaf019.nxml-Table_2-Gene
Genes (16): JPH2, PLN, ACTN2, MYH7, MYL3, ALPK3, MYL2, MYBPC3, TNNC1, TRIM63, FHOD3, TNNT2, TPM1, TNNI3, ACTC1, CSRP3
